Source: Rummagene, which extracts columns of genes from supplementary tables. Genes are given as human symbols even where the study used another organism, and not in the table's order.

Genes (261): A2M ABCB5 ACO2 ACTA1 ACTA2 ACTB ACTBL2 ACTC1 ACTG1 ACTG2 ACTN1 ACTN4 ACTR1A ACTR1B ADAM30 AHNAK AIMP1 AK2 ALB ALDOA ANXA1 APOB ARF1 ARF3 ARF5 ATIC ATP5F1A ATP5F1B BASP1 BBS4 C1QBP C2CD4C CALR CALU CANX CAPRIN1 CAPZA1 CAVIN1 CCNB3 CCT8 CDH11 CDK16 CDK17 CDKN2AIP CFL1 CFL2 CKB CLIC4 COL5A2 CS CSE1L CTSD CTTN DAPK1 DBN1 DCTN2 DDX21 DDX3X DDX3Y DELE1 DES DHX9 DPYSL2 DPYSL3 ECT2 EEF1A1 EEF1A2 EEF1D EEF2 EIF3G EIF3I EIF5A ENO1 ESD ETFA FAM117B FH FKBP10 FKBP2 FKBP9 FUBP1 FUS GANAB GAPDH GK2 GLS GOT2 GRIN3B GRSF1 GSTM1 GSTM4 H2AC20 HDGF HDLBP HMGB1 HNRNPA1 HNRNPA3 HNRNPC HNRNPD HNRNPDL HNRNPH1 HSP90AA1 HSP90AB1 HSP90B1 HSPA13 HSPA1A HSPA1B HSPA1L HSPA2 HSPA5 HSPA6 HSPA8 HSPA9 HSPD1 HYOU1 ILF2 INTS8 IPO7 JPT2 KARS1 KIF11 KRT1 KRT5 KRT6A KRT6B KRT6C KRT8 LDHA LDHB LDHC LMNA LRPPRC LRRC17 LRRC40 LRRC47 LRRC53 LRRC66 MAPT MCM6 MED16 MOSPD2 MRM3 MTERF1 MTRR MYL12A MYL12B NANOS1 NAP1L1 NCAPD3 NDUFAB1 NEXMIF NLRC5 NLRP13 NPIPB13 NPIPB3 NPM1 NUCB1 NUCLEOLIN NXN OAT OMG OXCT1 P4HB PARP1 PARP14 PCNA PDHB PDIA3 PDIA4 PDIA6 PFKP PFN1 PGAM1 PGAM4 PIK3C2G PKM PLOD2 POTEE POTEF POTEI POTEJ PPIA PRDX5 PRDX6 PRKACA PRKCSH PRPH PRSS1 PRSS2 PSIP1 RBM48 RCN3 RNH1 RPL10A RPL18 RPL23A RPL7A RPL8 RPLP1 RPLP2 RPS10 RPS13 RPS18 RPS2 RPS21 RPS28 RPS3 RPS8 RPSA RTN4 S100A10 S100A13 SET SETSIP SFN SHMT2 SLC3A2 SLMAP SRSF1 SRSF6 SSBP1 STX7 STYXL1 SYAP1 TCAF1 TCP1 TFG TLE1 TLN1 TMSB10 TTN TUBA1A TUBA1B TUBA1C TUBA3E TUBA4A TUBB TUBB2A TUBB2B TUBB3 TUBB4B TXN2 TXNDC12 U2AF1 UBA1 UBTF UGDH UNC45A UNC45B VCP VIM WASHC5 XRCC5 YWHAB YWHAE YWHAG YWHAH YWHAQ YWHAZ ZBTB17 ZNF385C
Column: sj-xlsx-8-tej-10.1177_20417314241295332.xlsx-Harmonized_Study_Data-In_vitro_6

Genes (361): A1BG ABCF1 ABHD10 ACAA2 ACAD9 ACO1 ACOT13 ACOX1 ACOX3 ACSBG2 ACSL3 ACSL4 ACTB ACTN2 ADAMTS1 ADAMTSL1 ADGRB3 AFDN AFM AFP AK3 AKR1B1 AKR1C1 ALDH18A1 ALDOB ALG1 AMBP ANGPTL4 ANKRD13D ANKRD31 ANP32A ANXA2 ANXA4 AP2A2 APMAP APOA2 APOC3 APOH APP ARHGEF38 ARID1B ARL1 ARSB ARSG ASS1 ATP5MG ATP6V0D1 BAIAP3 BKGD BTF3 C1QBP CACNA2D1 CASKIN2 CCDC180 CCDC88B CCN1 CD14 CD82 CDC5L CDH13 CEP135 CEP192 CFAP74 CHD2 CHST1 CLEC11A CLPTM1 CLU CNIH4 CNN2 CNN3 COG4 COL12A1 COL18A1 COL1A1 COL4A1 COPZ2 CPAP CPQ CPXM2 CRABP2 CRELD2 CRK CRYBG3 CSRP1 CSRP2 CXCL1 CXCL12 CXCL5 CXCL6 DCN DDX21 DDX6 DEGS1 DHCR7 DHX15 DLAT DNAJC10 DOCK7 DPM1 ECH1 ECHS1 ECI2 EIF4A3 ERN1 ETFA EXOC6B FAHD1 FBLN1 FDPS FHL1 FKBP5 FTH1 G6PD GALE GDF15 GFAP GFPT2 GIMAP7 GKAP1 GLRX5 GLUL GMPPA GNA11 GNA12 GNA13 GNA14 GNAT1 GOLT1B GPNMB GSN HACL2 HARS2 HDLBP HM13 HNRNPC HNRNPDL HNRNPUL1 HPX HSD17B12 HSPA13 HSPA9 HSPB6 HSPD1 IDH3A IDH3B IGF2 IGF2BP2 ILF2 INHBA IQANK1 ISOC2 ITPR2 KASH5 KGD4 KIF13B KIF1B KNG1 KRT24 KYNU LAMB1 LAMB2 LANCL1 LGMN LIMA1 LMAN1 LMNA LONP1 LRG1 LRPAP1 LSAMP LSM14B LTF LZTS2 MAP3K20 MAPT MARK3 MDH2 MFAP2 MGST1 MICOS13 MIS18BP1 MMAB MMP1 MMP3 MMS19 MOGS MORC2 MPDU1 MRPS27 MSMO1 MT1E MTAP MTBP MYBBP1A MYH15 MYH3 MYO15A MYO15B NAA25 NAB1 NAV3 NCAPH NDUFAF2 NDUFS1 NDUFS3 NDUFV2 NEBL NFRKB NIN NME7 NMT1 NPM1 NR2F2 NSDHL NUP62 NXN OAT OCIAD1 OCRL OPTN ORM1 ORM2 PAFAH1B1 PANX1 PAWR PDHB PDP1 PDXK PEBP1 PGLYRP2 PHB1 PIGT PLAUR PLIN2 PLS1 PLXNB2 PMM2 POLR2A POSTN PPP5C PRCP PRDX3 PRKAR2B PSMA8 PSMD9 PTGIS PTPA PTPN1 PTPRN2 PTRH2 PTTG1IP PTX3 PXK PZP QARS1 RAB18 RAB44 RALGAPA1 RANBP6 RAP1GAP RCN1 RDH11 RELN REV3L RGS12 RMP64 ROBO1 RPF2 RPL13 RPL7A RPS5 RRM2B RSF1 RTCA SARM1 SART3 SDCBP SDHB SEC24C SEC61A2 SELENBP1 SEMA3F SEPTIN8 SEPTIN9 SERPINE2 SFI1 SFXN1 SH3BGRL3 SLC16A3 SLC1A5 SLC25A11 SLC25A3 SLC25A4 SLC30A7 SLC38A2 SOD2 SP140L SPATS2L SPTBN2 SQOR SQSTM1 SRGN SRPX SSBP1 STAT1 STAT3 STEAP2 STK26 STOML2 STXBP5 SUCLA2 SUPV3L1 SYBU SYDE2 SYNM SYNPO2 TAGLN TBC1D30 TCIRG1 TDRD6 THY1 TIAL1 TIMM13 TIMM44 TIMM50 TIMP2 TMED10 TMEM131L TMEM165 TMEM214 TMX1 TNFAIP2 TOMM22 TOMM40 TOPAZ1 TOR1AIP1 TPM1 TPM2 TPRKB TRDMT1 TRMT11 TTLL6 TTR TUBA4A TUBAL3 TUBB8 UBXN4 UGGT2 UGT1A9 UNC13C UTRN VDAC1 VDAC2 VDAC3 VKORC1L1 VPS11 WDFY1 ZNF264 ZNF518A ZYX
Column: sj-xlsx-8-tej-10.1177_20417314241295332.xlsx-Harmonized_Study_Data-In_vitro_7

Genes (12): AHSG ANXA1 ANXA2 ANXA7 CLIC1 COL1A1 CRYAB FH HSPB1 LMNA OFD1 SERPINH1
Column: sj-xlsx-8-tej-10.1177_20417314241295332.xlsx-Harmonized_Study_Data-In_vitro_8

Genes (652): A2M AAMDC AARSD1 ABCF1 ACAN ACBD3 ACIN1 ACSL1 ACTA2 ACTB ACTBL2 ADPRS AEBP1 AFP AHSG ALB ALCAM ALDH1L2 ALYREF ANP32A ANP32B ANXA1 ANXA2 ANXA4 ANXA6 ANXA7 AP1G1 AP2A2 AP2M1 AP3B1 AP3D1 APMAP APOA4 APOB APOC3 APOE APOH APP APPL2 ARF5 ARHGAP17 ARL1 ARL6IP4 ARL6IP5 ARMC1 ARSA ASNS ASS1 ATP5F1D ATP5ME AXL BANF1 BCLAF1 BET1L BHMT BRIX1 BTF3 BZW1 C11orf58 C12orf57 C1R C1orf198 C3 C4A C7 C8B C9 CALR CALU CAND1 CAPNS1 CAVIN1 CAVIN3 CBX1 CBX3 CBX5 CCDC6 CCDC80 CD81 CDC37 CDK1 CFAP44 CFH CHGA CHMP5 CHTOP CIAO1 CKB CLEC11A CLEC3B CLNS1A CLPP CNN1 CNPY2 CNPY3 CNPY4 COA4 COASY COL11A1 COL12A1 COL16A1 COL4A1 COL7A1 COL8A1 COMMD3 COMMD6 COPS2 COPS5 COPS8 COPS9 COPZ2 COX4I1 COX5A COX7A2 CPQ CPSF7 CREG1 CSNK2A1 CSNK2B CSPG4 CST3 CSTF2 CTHRC1 CTNNBL1 CTPS1 DCAF8 DCD DCN DCTN5 DDOST DDRGK1 DDT DDX42 DDX46 DENR DIAPH1 DKK3 DNAJA1 DNAJB1 DNPH1 DPY30 DPYD DR1 DRAP1 DRC2 DRG2 DYNC1LI1 DYNLL1 DYNLT1 EEF1A2 EEF1D EEF1G EFTUD2 EHD2 EHD4 EIF1AX EIF2S2 EIF3CL EIF3D EIF3J EIF3M EIF4G1 EIF5 EIF5B ELOF1 EMC10 EMC7 EML3 ENDOD1 ENPP1 EOGT EPHX1 EPN1 ERC1 EXOC6B F10 F2 F5 F9 FADD FAHD1 FAM114A2 FAM120A FAU FBL FBLN1 FBLN5 FECH FIGNL1 FKBP14 FKBP2 FKBP8 FMOD FMR1 FN3KRP FTH1 FTL FTO G3BP2 GAA GALE GALK1 GAMT GAS6 GATD1 GBA1 GC GCLM GCSH GLIPR2 GLS GLUL GMPPB GNL3 GOLGA3 GOLGB1 GPC1 GREM1 GSK3B GUK1 GYS1 H1-3 H1-5 H2AC6 H2BC11 H2BC12 H2BC18 HAGH HAT1 HBB HDAC1 HDGF HERC4 HEXA HINT2 HMCN1 HMGA1 HMGB1 HMGB2 HMGB3 HNRNPC HNRNPR HNRNPU HNRNPUL2 HP1BP3 HPX HSD17B12 HSP90AA1 HSP90AB1 HSP90B1 HTRA1 HUWE1 IARS1 ICOSLG IDH3G IGF1 IGF2 IGF2BP2 IGFBP1 IGFBP2 IGFBP3 INPPL1 IRGQ ISOC2 ITGA3 ITGBL1 ITIH1 ITIH2 ITIH3 KANK2 KIF20B KLC2 KNG1 KPNA2 KRT1 KRT10 KRT2 KRT33A KRT33B KRT34 KRT35 KRT36 KRT5 KRT6A KRT6C KRT7 KRT82 KRT85 KRT9 KRTAP11-1 LAMB2 LARP1 LGALS3BP LIMD2 LIMS2 LIN7C LMOD1 LRRC15 LTBP1 LTBP3 LTF LUC7L2 LYPLA1 MACROH2A1 MAGED2 MAP1B MAP2K1 MAP4K4 MATR3 MAX MCM2 MCM3 MCTS1 METAP2 MFAP2 MGP MICAL1 MMGT1 MMP13 MSRB3 MT2A MYH10 MYH9 MYL6 MYLK MYO1C MYO1D MYO1E MYO6 NAA50 NACA NAP1L1 NDRG1 NDUFS4 NDUFV2 NDUFV3 NEGR1 NEU1 NEXN NFIX NID2 NIFK NME1 NMT1 NPC2 NPM1 NPM3 NPR3 NPTN NRDC NSUN2 NT5DC2 NUCKS1 NUCLEOLIN NUDCD3 NUP214 NXN OGN OLFML3 OSBP OSBP2 OSGEP P3H4 P4HB PACSIN2 PALLD PARP4 PARVA PCK2 PCYT1B PDAP1 PDCD4 PDCD5 PDIA4 PDXDC1 PEBP1 PHLDB1 PIN4 PIP4K2B PITRM1 PLCD1 PLG PLIN2 PLPBP PNN POGLUT3 POLR2M POSTN POTEJ PPIB PPIC PPM1B PPM1F PPM1G PPP1R12A PPP1R2 PPT1 PQBP1 PRAF2 PRKAR2A PRKCSH PRPF31 PRPF4 PRPF6 PRPF8 PRRC2C PRUNE2 PSAT1 PSMA3 PSMB10 PSMC1 PSMD14 PTGES3 PTGS1 PTMA PTMS PTPN23 PTX3 PURA PURB PXDN PYCR2 PYGM PZP RAB11FIP5 RAB13 RAB31 RAB3B RAB3GAP1 RAB5A RAB6A RAC2 RAE1 RALB RALY RANBP9 RANGAP1 RBM10 RBM8A RBMX RBP4 RCC2 REXO2 RHOB RIC8A RILPL1 RNASET2 RNPS1 ROCK1 RPA1 RPA2 RPE RPL10 RPL10A RPL13 RPL13A RPL15 RPL17 RPL18 RPL18A RPL19 RPL21 RPL22 RPL23 RPL23A RPL24 RPL26 RPL27 RPL27A RPL28 RPL29 RPL3 RPL31 RPL32 RPL34 RPL35 RPL35A RPL36 RPL36AL RPL37 RPL37A RPL38 RPL39 RPL4 RPL5 RPL6 RPL7 RPL7A RPL8 RPLP0 RPLP1 RPLP2 RPN2 RPS11 RPS13 RPS15 RPS18 RPS23 RPS24 RPS25 RPS26 RPS27A RPS3A RPS4X RPS6 RPS7 RPS8 RPS9 RRAS2 RRS1 RSL1D1 S100A10 S100A11 S100A6 SAFB SCUBE3 SEC14L2 SEPTIN10 SERPINA7 SERPINB2 SERPINC1 SERPIND1 SERPINF1 SERPINF2 SET SETD7 SF3A1 SF3A3 SF3B2 SKIC2 SKIC3 SLC12A4 SLK SMC2 SMNDC1 SNRPA SNRPD1 SNRPD2 SNRPD3 SNW1 SNX1 SNX18 SOD2 SORBS3 SPARC SPARCL1 SPCS2 SPECC1L SPOCK1 SPP1 SPP2 SPTBN1 SQOR SRGN SRP19 SRP68 SRP72 SRP9 SRPRA SRPX SRRT SRSF1 SRSF10 SRSF2 SRSF3 SRSF4 SRSF5 SRSF6 SRSF7 SSB SSBP1 ST13 STAT2 STAT3 STC2 STOM STRN3 STRN4 SUB1 SUN2 SYNCRIP SYNPO2 TACC1 TAX1BP3 TCEAL3 TF TGFB1 THBS1 THBS2 THBS4 THRAP3 THUMPD1 TIGAR TIMM10 TIMP1 TIPRL TJP2 TKFC TLN2 TMEM109 TMPO TNS3 TOM1L2 TOMM34 TOMM70 TP53BP1 TPBG TPM1 TRA2A TRA2B TRAM1 TRAP1 TRIP10 TSC22D1 TSG101 TST TTC9C TUBB TUBB2A TUBB3 TUBB4A TUBB6 U2AF1 U2AF2 UBA52 UBE2O UBE2Z UBE3C UBE4A UBR4 URI1 USO1 VAPA VCAN VDAC3 VNN1 VPS37C VPS51 VTN WASF2 WASHC2A WDR26 XRN2 YAP1 YARS1 YBX1 YBX3 YIF1B ZC3H15 ZNF326 ZNF428 ZRANB2
Column: sj-xlsx-8-tej-10.1177_20417314241295332.xlsx-Harmonized_Study_Data-In_vitro_9

Genes (211): ACTB AHNAK AHNAK2 AK2 ALDOA ANPEP ANXA1 ANXA2 ANXA5 ATP1A1 ATP5PF ATP5PO BANF1 CALD1 CAPZA1 CAT CCDC124 CCN1 CCT2 CD44 CD99 CIRBP CKAP4 CLTA CMC2 COX4I1 COX5A COX5B CPNE1 CPSF6 CSTF2 CTTN CUTA DCTN2 DDX21 DLD ECH1 ECHS1 EEF1A1 EEF1G EIF4A1 EIF4B EIF4G1 ENO1 EPHA2 FLNA FTH1 FYTTD1 GAPDH GNS H1-4 H2AZ2 H2BC15 H2BC18 H2BC5 HMGB1 HMGN1 HMGN2 HMGN4 HNRNPA0 HNRNPA1 HNRNPA3 HNRNPR HSP90B1 HSPA1A HSPA5 HSPA8 HSPE1 IGF2R ILF3 ITGA3 KGD4 KRT9 KTN1 LGALS1 LGALS3 LIMA1 LRP1 LRRC59 MACROH2A1 MAFF MIF MRPL12 MYL12A MYL6 NDUFB11 NEU1 NUDT21 NUMA1 NUP133 NUTF2 PARP1 PCBP1 PCBP2 PDIA4 PDIA6 PDLIM1 PDLIM7 PFN1 PGRMC1 PGRMC2 PHB1 PHGDH PKM POLR1G PPP1R18 PQBP1 PRKAR2A PSMA5 PTTG1IP RAB5C RAP1A RBM14 RBM3 RBM4 RBMX RFTN1 RHOA RPL12 RPL13 RPL13A RPL14 RPL17 RPL18 RPL19 RPL23A RPL24 RPL27A RPL28 RPL31 RPL32 RPL34 RPL36 RPL37 RPL4 RPL5 RPL6 RPL7 RPL7A RPS11 RPS13 RPS14 RPS19 RPS2 RPS20 RPS21 RPS23 RPS25 RPS28 RPS3A RPS5 RPS8 RPSA RRBP1 S100A11 SART1 SDHAF2 SEC22B SELENOF SF1 SGTA SLC1A5 SLC7A5 SLIRP SMNDC1 SND1 SNRNP70 SNX3 SPARC SQSTM1 SRI SRPRB SRRM2 SRSF2 SRSF3 SRSF7 SSBP1 SVIL TAGLN2 TBCA TFAM THRAP3 TIMM9 TKT TLN1 TMEM109 TMOD3 TOMM70 TOP1 TPI1 TPM1 TPM2 TPX2 TRIO TRIP6 TTC1 TUBA1B TUBB TUBB4B UBA52 UHRF1 UQCRH VAT1 VDAC1 VIM XRCC6 YWHAQ YWHAZ ZC3HAV1 ZNF326 ZYX
Column: sj-xlsx-8-tej-10.1177_20417314241295332.xlsx-Harmonized_Study_Data-In_vitro_10

Genes (174): ABCF3 ABI3BP ACADVL AEBP1 AMPD3 APLP2 APOE B2M B4GALT1 BBS9 BCAP29 BMPR2 C4A CADM1 CALCOCO2 CANT1 CCS CD81 CD82 CDC50A CDCA3 CDCP1 CDH11 CDK9 CHST14 COG3 COL18A1 CS CUX1 DCD DDB2 DDX39A DHX38 DLGAP5 DNAJC2 DOCK1 DPP4 DSG2 DSP DTX3L EGFR EIF2AK2 EMILIN1 EXT2 F11R F2 FDXR FLNA FTL GALNT2 GALNT7 GEMIN4 GLT8D1 GOLGB1 GOSR1 GPC1 GREM1 H1-0 H1-10 H1-2 H1-4 HERC5 HLA-B HMGA1 HMGA2 HMGN2 HS2ST1 ICAM1 IFI35 IFIT1 IFIT2 IFIT3 IFIT5 IFNGR1 IFRD2 IKBKB ITGB3 JAK1 KIAA2013 KPNA6 KRT18 LAMA1 LAMB2 LAMC1 LNPEP LRRC17 LRRFIP1 LUC7L MACROH2A2 MAN1B1 MAN2A1 MATR3 MCAM MECP2 MGAT1 MGAT2 MGAT5 MMP2 MXRA8 MYCBP2 MYO9B NCAM1 NCSTN NEK7 NES NQO1 NUDT1 NUP155 OAS2 OAT OGFR OSMR PABPC4 PCK2 PDCD4 PIP4P1 PIP5K1C PLAU PLD3 POLR3A POR POTEE PPT1 PTX3 PUM1 QTRT1 RAB27A RAB6B RBM4 RHBDF2 RIGI RIN1 RNF149 RNF20 ROBO1 RPS16 RPS21 RPS28 SAMD9 SCPEP1 SDF4 SERPINC1 SFRP1 SHMT2 SLC20A1 SPOCK1 SPTLC1 STAT2 STOM STX6 STX8 SUCLG2 SURF4 SYTL2 TEP1 TGFBR1 TGFBR2 THBS2 TM9SF2 TM9SF3 TM9SF4 TMEM200A TMEM59 TNFRSF1A TOP1 TPP2 TRAF2 TRAPPC11 TRIM14 TUBA4A UACA UGCG WNT5A ZNF326
Column: sj-xlsx-8-tej-10.1177_20417314241295332.xlsx-Harmonized_Study_Data-In_vitro_11

Genes (38): ABI3BP ANGPTL4 ANXA5 CCN1 CCN2 CEMIP CES1 COL11A1 COL12A1 COL14A1 COL1A1 COL1A2 COL3A1 COL5A2 COL6A1 COL6A2 FBN1 FLNA FN1 GAPDH GNAI2 H2AX HSPG2 HTRA1 IGFBP7 ITGA3 LGALS1 LTBP2 MFGE8 MMP2 MSN MVP PCOLCE PLSCR3 POSTN SEMA3C THBS2 TUBA1C
Column: sj-xlsx-8-tej-10.1177_20417314241295332.xlsx-Harmonized_Study_Data-In_vitro_15

Genes (329): A2M ABI3BP ACAN ACTA1 ACTBL2 ACTG1 ACTN1 ACTN4 ADAM9 ADAMTS2 AEBP1 AHNAK AKAP12 AKR1A1 ALB ALDH1A1 ALDOA ANGPT1 ANPEP ANXA1 ANXA2 ANXA5 ANXA6 APCS APOA1 APOD APOE APP ARPC4 ATP5F1A ATP5F1B B2M B4GAT1 BASP1 BGN BMP1 BPIFB1 C1R C1S CALD1 CALM3 CALR CCDC80 CCN1 CCN2 CD109 CD248 CD44 CDH11 CDH2 CEMIP CFB CFH CFL1 CHAD CHI3L1 CHI3L2 CILP CILP2 CKM CLEC11A CLIC1 CLSTN1 CLU COL11A1 COL14A1 COL1A2 COL2A1 COL4A1 COL4A2 COL5A1 COL5A2 COL6A1 COL6A2 COL6A3 COL7A1 COLEC12 COMP COTL1 CPA4 CRLF1 CSRP1 CST3 CTHRC1 CTSA CTSB CTSD CTSL CTSZ CXCL12 DAG1 DCD DCN DLD DPYSL2 DSP ECM1 EDIL3 EEF2 EFEMP1 EFEMP2 EMILIN1 ENO1 ENO2 ENO3 EZR FABP1 FAM3C FASN FBLN1 FBN1 FGA FGB FGG FH FKBP10 FLNA FLNB FLNC FN1 FNDC1 FSCN1 FSTL1 GALNT1 GALNT5 GANAB GAPDH GAS6 GBE1 GDI1 GDI2 GGH GLOD4 GLUD2 GM2A GNB4 GNG12 GOLM1 GOT1 GOT2 GPI H2BC13 HAPLN1 HMCN1 HNRNPA1L2 HNRNPA2B1 HNRNPK HPX HSP90AA1 HSP90AB1 HSP90B1 HSPA1B HSPA4 HSPA5 HSPA6 HSPA8 HSPB1 HSPD1 HSPE1 HSPG2 HTRA1 IDE IGFBP6 IGFBP7 IGLL5 IL6 ILF3 INA IQGAP1 ITIH1 KCTD12 KRT1 KRT16 KRT17 KRT2 KRT5 KRT76 KRT77 KRT78 KRT9 LAMA1 LAMA4 LAMB1 LAMB2 LAMC1 LAMP1 LASP1 LBP LDHA LDHB LGALS1 LIF LMNA LOX LOXL2 LRP1 LTBP1 LTBP2 LUM MAN1A1 MANBA MAP4 MDH1 MDH2 MFGE8 MMP1 MMP10 MMP13 MMP14 MMP2 MMP3 MSN MUC5B MVP MXRA8 MYH9 MYL6 MYO7B NEGR1 NID1 NID2 NME1 NME2 NRP1 NUCB1 NUCB2 NUCLEOLIN OGN OLFML3 P4HB PDIA3 PDIA4 PDIA6 PFN1 PGK1 PKM PLEC PLG PLTP POSTN POTEE PPIB PRDX1 PRDX2 PRDX3 PRDX4 PRDX6 PRG4 PROS1 PRSS1 PRSS23 PSAP PSME1 PTGDS PTK7 PTX3 PXDN QSOX1 RBMX RCN1 RDX RPL7A RPLP0 RPSA RRBP1 S100A11 S100A13 S100A16 S100A6 S100A8 S100A9 SBSN SDF4 SELENBP1 SEMA7A SEMG2 SEPTIN11 SERPINA1 SERPINE1 SERPINE2 SERPING1 SERPINH1 SFN SH3BGRL3 SMOC1 SPOCK1 SPON2 SRGN SRPX SRPX2 STC2 TAGLN TAGLN2 TGFB2 TGFBI THBS1 THBS2 TIMP1 TIMP2 TKT TNC TPI1 TPM3 TPM4 TPP1 TTN TUBA1C TUBA4A TUBB TUBB2B TUBB4B TXNDC5 TXNRD1 UBA52 UBE2NL UGDH ULBP2 VASN VCAM1 VCAN VCL VCP VIM WDR1 YWHAB YWHAE YWHAG YWHAQ YWHAZ
Column: sj-xlsx-8-tej-10.1177_20417314241295332.xlsx-Harmonized_Study_Data-In_vitro_17

Genes (68): A2M APMAP APOC1 APOC3 APOL1 ARHGAP1 ASAH1 B2M B4GALT1 BASP1 C1QB C1S C4A C4BPB C9 CCL14 CD5L CEP295 CLEC3B CLU COL1A1 CRKL DPT ESD FCGR3A FGL1 GANAB GLIPR2 GRIK3 HPR IGFBP6 IGLL1 INHBE ITIH4 JCHAIN LBP LMAN2 LYZ NBL1 NCK2 NEBL NPEPPS OTOL1 PDIA5 PF4 PF4V1 PGLS PIGR PMEL PON1 PON3 PSMA2 PSMA5 PSMB1 PTGDS PTPRC RAD51D SERPINF1 SPP2 SSC5D TF TPM4 URB2 UTY WDR53 WRN XYLT2 ZSWIM9
Column: sj-xlsx-8-tej-10.1177_20417314241295332.xlsx-Harmonized_Study_Data-In_vivo_1

Genes (556): ABCB6 ABCD3 ABCF1 ABHD14A-ACY1 ACE ACHE ACIN1 ACLY ACTN1 ACTN2 ADGRE5 AGRN AGTRAP AHNAK AHSG AHSP AKAP12 ALB ALDH1A1 ALDH9A1 ALDOB ALOX12 ALPL ANG ANGPT1 ANO10 ANP32B ANP32E ANPEP ANXA3 ANXA6 AP3D1 APCS APLP2 APP ARG1 ARHGDIA ARHGDIB ARHGEF7 ASAP2 ASPN ATAD2B ATOH1 ATP11B ATP1A1 ATP6V0A2 ATP7A ATP8A1 BANF1 BASP1 BGN BIN2 BST2 BTAF1 BTF3L4 C12orf75 C1QC C1R C9orf50 CA4 CALML3 CALML5 CALR CALU CAMKK2 CAMP CAND1 CANX CASP14 CASP3 CBX3 CCNB3 CCT3 CD151 CD177 CD34 CD38 CD44 CD46 CD47 CD58 CD59 CD6 CD63 CD81 CD82 CD9 CDC37 CDH23 CES1 CHGA CHGB CHL1 CHMP4B CKAP4 CLCA1 CLCN3 CLCN6 CLDN5 CLIC4 CMIP CMTM5 CNDP1 COL18A1 COL6A1 COL6A3 CORO1C COTL1 COX15 CPN1 CPN2 CRISPLD2 CSE1L CSTA CSTB CTSC CYBA CYBRD1 CYFIP2 CYRIB DAAM1 DCD DCN DCTN2 DDAH1 DDAH2 DDX31 DDX3X DDX5 DHX8 DLGAP5 DNAJB2 DNAJC3 DNMT1 DOCK10 DPYSL5 DSC1 DSC2 DSC3 DSG1 DSG3 DSP DYNC1H1 DYNLL1 ECE1 ECM1 ECM2 EEF1D EEF2 EIF2S1 EIF2S2 EIF3A EIF3D EIF3H EIF3L EIF4H EIF5A EMILIN1 ENPP4 EPB41L2 EPB41L3 EPPK1 EPRS1 EPS8 EPX ERMAP ESAM ESD EVL EVPL F10 F11R F13A1 F2 F7 F9 FABP4 FBN1 FBN3 FBXW4 FCER1G FCGBP FCN1 FERMT3 FERRY3 FGA FGB FGFR1 FGG FGL1 FHOD1 FKBP15 FLNA FLNB FLNC FLOT2 FMNL1 FN1 FTL G3BP1 GALNT3 GALNT7 GAS6 GFUS GGCT GLIPR2 GLTP GLUL GNAI3 GNAQ GNB4 GNG11 GNG5 GOLIM4 GOLM1 GOLM2 GP1BB GP9 GPC1 GPNMB GPRC5C GRAP2 GRB2 GRIP1 GRK6 GRN GSTK1 GSTP1 GYPC H1-0 H1-4 H1-5 HBB HDAC1 HDGF HDGFL2 HELZ2 HGS HLA-A HLA-B HLA-DRB5 HLA-G HMGB1 HMGB2 HNRNPC HNRNPH1 HNRNPR HNRNPU HPSE HSD17B11 HSP90AB1 HSP90B1 HSPA5 HSPA9 HSPB1 HSPD1 HTRA1 ICAM1 ICAM2 ICAM3 IDE IGF1 IGF2 IGF2BP1 IGFBP1 IGFBP3 IGFBP4 ILK INHBC ITGA1 ITGA2B ITGA4 ITGA5 ITGA6 ITGB1 ITGB2 ITGB3 ITGB6 IVL JAM2 JAM3 JUP KCMF1 KIF20B KPRP KRT10 KRT6B KTN1 LAMA3 LAMP1 LEKR1 LGALS3BP LHFPL2 LMBRD2 LMNA LNPEP LPIN2 LRP1 LUC7L2 LYN M6PR MAN1A2 MAN2A1 MARCHF8 MASTL MATR3 MGAT3 MIA3 MME MMP16 MMRN1 MRC1 MSN MYH9 MYL1 MYL6 MYO18A MYO5B MYO9B NAGK NAGLU NAP1L1 NAP1L4 NARS1 NBEAL2 NCKAP1 NCKAP1L NDRG1 NEU2 NHERF2 NOP56 NOTCH1 NPM1 NSFL1C NUCLEOLIN OTUD4 P4HB PA2G4 PAM PAPLN PARVB PBXIP1 PDE3B PDGFA PDIA4 PDLIM7 PECAM1 PF4 PF4V1 PFN1 PGAM1 PGK1 PGM2 PHGDH PIK3CB PIKFYVE PKHD1L1 PKP1 PLEC PLSCR1 PLXDC2 PM20D1 PODXL POSTN PPBP PPIB PPL PPP1R12A PPP1R7 PRDX1 PRDX2 PRKAA1 PRKAR2A PRKCA PRKCD PRKCSH PROC PROS1 PROSER2 PROZ PRPF8 PSMA2 PSMC3 PSMD1 PSMD6 PSME2 PSTPIP2 PTGES3 PTMA PTPN1 PTPRA PTPRG PTTG1IP RAB27A RAB27B RAB32 RAB4A RABL6 RAC2 RACK1 RALA RALB RC3H2 RDX RELN RETSAT RGS19 RNF11 RNH1 RPL10 RPL11 RPL12 RPL13 RPL15 RPL19 RPL23 RPL23A RPL36 RPL4 RPL5 RPL6 RPL7 RPLP1 RPLP2 RPN2 RPS12 RPS18 RPS19 RPS28 RPS3 RPS6 RPS8 RPSA RSU1 S100A11 S100A7 S100A8 S100A9 S1PR3 SAMD9 SBSN SCAMP2 SDC4 SELP SELPLG SERINC1 SERPINA1 SERPINA10 SERPINB12 SERPINB2 SERPINB3 SERPINB4 SERPINB5 SERPINE1 SF3B4 SFN SFTPD SH3GL1 SLC12A4 SLC12A6 SLC14A1 SLC16A1 SLC1A5 SLC25A5 SLC29A1 SLC2A1 SLC38A10 SLC39A11 SLC3A2 SLC4A1 SLC7A1 SLPI SMARCD1 SMC6 SMIM5 SNCA SNRPD2 SOD3 SORD SPARCL1 SPN SPP1 SPP2 SPRR1A SPRYD7 SPTAN1 SRC SRGN SRSF1 SRSF2 SRSF3 SRSF6 SRSF7 SSC5D ST3GAL6 ST6GAL1 ST6GALNAC1 STK24 STMN1 STOM STX11 STX3 SULF2 SURF4 SVEP1 SYNCRIP TAOK1 TBC1D10B TFPI TFRC TGFB1 TGM2 TGM3 TLN1 TLN2 TMED8 TMEM63A TMSB10 TMSB4X TNC TNN TNS1 TOP1 TPI1 TPM4 TRA2B TRIM29 TSLIG3B TSPAN14 TSPAN18 TSPAN2 TTN TTYH3 TXN TYMP TYROBP UACA UBE2O UBR4 UMAD1 USP15 USP9X UTP25 VAMP8 VCAN VIM VPS28 VSIR VTN VWF WBP1L WDHD1 WFDC12 XRCC6 YES1 ZRANB2
Column: sj-xlsx-8-tej-10.1177_20417314241295332.xlsx-Harmonized_Study_Data-In_vivo_3

Genes (22): ANK1 ARPC3 C6orf58 CORO1A FERMT3 FLNA ITIH4 LIMS1 PFN1 PKM SERPINA1 SERPINF2 SH3BGRL3 SPTA1 TAGLN2 TUBA4A TUBB1 VCL VWF WDR1 YWHAE YWHAZ
Column: sj-xlsx-8-tej-10.1177_20417314241295332.xlsx-Harmonized_Study_Data-In_vivo_4

Genes (15): ANGPTL4 ANXA1 ANXA4 DCN FBLN2 IGF2 LGALS1 LOXL3 MMRN1 PLXNB2 S100A10 S100A11 SERPINH1 SPARC VTN
Column: sj-xlsx-8-tej-10.1177_20417314241295332.xlsx-Harmonized_Study_Data-In_vitro_19

Genes (562): AAGAB ABCD4 ABHD10 ABRACL ACADSB ADGRE1 ADPRH ADSS2 AGA AKAP10 AKAP8 AKAP9 ALB ALCAM ALDH2 ANGPTL3 ANKLE2 ANXA1 ANXA2 AP2S1 APOB APOE ARF1 ARF3 ARFGEF1 ARHGAP10 ARHGAP18 ARHGAP25 ARPP19 ASAH1 ASCC2 ASPSCR1 ATE1 ATG4B ATP2C1 ATP6V0C ATP6V1D ATXN2 BAIAP2 BCAS3 BIRC6 BLOC1S4 BMP1 BPHL BRAT1 BTK C11orf68 C12orf57 C19orf25 C1QBP C1orf198 CA3 CAAP1 CAB39 CAMK1D CASP7 CAV1 CBLB CBX3 CCAR2 CCDC90B CD109 CD14 CD47 CD63 CDH11 CDH5 CEPT1 CFAP36 CHD5 CHERP CHMP7 CISD2 CLEC10A CLN3 CLPX CNN2 CNOT3 CNOT7 CNRIP1 CNTN1 COL12A1 COL1A1 COL1A2 COMMD7 COMP COPS7B COPS8 CORO1C COX7C COX8A CPSF4 CRBN CREG1 CRKL CRLF3 CRTAP CRYZ CRYZL1 CSE1L CSNK1G1 CST3 CSTF2T CTBS CTC1 CTNS CTSC CTSH CTSK CTSS CTTN CUL4B CUX1 CXCL12 CYCS CYP1B1 DAP DBI DCTN4 DDRGK1 DDX18 DGKZ DGUOK DHRS11 DHX36 DHX58 DNAJA3 DNAJC3 DNAJC5 DNTTIP2 DOK2 DPEP1 DPP9 DPY30 DRAM2 DYNLL2 DYSF EBP EFEMP1 EFEMP2 EIF2B1 EIF2B5 EIF2D EIPR1 EMC2 EMC8 EML4 ENDOD1 ENGASE ENPP4 EPG5 EPN1 ERGIC3 EVL EXOSC10 F9 FAM91A1 FAS FASN FBXO4 FCGRT FCHO2 FDX1 FKBP4 FMO3 FNTA FRMD8 FYCO1 G3BP1 GALC GALM GALNT7 GAMT GBP6 GDE1 GDPD1 GFPT1 GGA2 GID8 GLRX GLUL GM2A GMDS GMFB GNA11 GNB1 GNB2 GNS GPNMB GRB10 GRN GSDME GSTM1 GSTO1 GTF2F1 GTPBP1 GUF1 GUSB GXYLT1 HADHA HAL HAVCR2 HBS1L HCCS HCFC1 HEBP1 HEXA HEXB HGD HK1 HK3 HMGCS1 HMGN1 HMGN2 HMGN5 HNMT HNRNPK HNRNPUL1 HPS3 HPS6 HPSE HSCB HSD3B7 HSPA14 ICAM1 IDH1 IDH3B IFI16 IFI44 IFIT1B IFT25 IGF1 IGF2R IGFBP3 IGFBP4 IGFBP5 IGFBP7 IMPACT INPP1 INTS10 INTS4 IRAK4 IRF5 IRGM IRGQ ISG15 ISOC2 ITGA11 ITGB1 ITGB2 ITM2B KHSRP KIDINS220 KLC4 KLHL9 KLKB1 KRAS KYAT1 KYAT3 LAMB1 LAMP2 LBP LCMT1 LGALS1 LHPP LONP1 LRCH1 LRCH4 LRRC57 LRRC8A LSM3 LTBP4 LUC7L3 MAD2L1 MAEA MAGT1 MAOA MAPK7 MCM2 MCM4 MCM5 MCM6 MCOLN1 MECP2 MGAT2 MGST3 MICALL2 MIOS MLEC MLKL MMRN1 MNDA MOCS3 MRPL9 MRPS17 MRPS18B MSRA MT-ATP8 MT1M MTCH2 MTFR1L MTOR MTURN MTX2 MVD MVK MYADM MYH9 MYL12A MYO1G NAGLU NBDY NCAM1 NCAPD2 NCKAP1 NDRG2 NDUFA3 NECAP1 NEK9 NEMF NEMP1 NES NFATC1 NFATC2 NFS1 NFU1 NHLRC3 NID1 NIT1 NLRX1 NPC1 NPM3 NPR3 NSUN2 NUDT16 NUP133 NUP50 NUP88 NXF1 NXN OAF OAS1 OGFR OPLAH OSBPL8 OTUD6B OTUD7B OXCT1 PBXIP1 PDCD5 PDE12 PDGFRB PDIA5 PDLIM1 PDPK1 PEBP1 PEF1 PES1 PFDN5 PFN2 PGPEP1 PHLDB2 PIR PKLR PLBD2 PLEK PLEKHM1 PLGRKT PLIN2 PLIN4 PLOD3 PLS3 PML PNN POLR2B POSTN PPAT PPIC PPP1R11 PPP1R14B PPT1 PRAF2 PRDX2 PRDX3 PREPL PRKACB PRKAR2B PRKX PRP4K PRPF4 PRRC2A PSAP PSME1 PSMG3 PSPH PTBP1 PTDSS1 PTGES2 QRICH1 QRSL1 RAB1B RAB2A RAB4A RAB4B RABGGTB RAD23B RAD50 RANBP9 RAP1B RAP2B RBBP7 RBBP9 RBM17 RBM42 RDH14 RELCH REPS2 RETREG3 RFC4 RGN RGS19 RHOG RNASET2 RNF213 ROMO1 RPA1 RPA3 RPAP3 RPL14 RPL24 RPL35A RPS21 RPS29 RTN3 RTRAF RUFY3 S100A10 S100A11 S100A6 SAFB SBF1 SCG3 SCPEP1 SCRN1 SEC16A SEC61B SELENBP1 SEPSECS SERPINB6 SERPINC1 SF3B2 SF3B5 SF3B6 SFR1 SGCD SH3KBP1 SLC25A22 SLC29A3 SLC31A1 SLC38A12 SLC39A14 SLC4A1AP SLC4A2 SLC9A9 SLFN5 SLK SMAD2 SMAD4 SMCR8 SMS SNF8 SNRPA1 SNRPB2 SNRPD1 SNRPE SNX13 SNX3 SPAG9 SPCS3 SPECC1 SPECC1L SPHK1 SPNS1 SPP2 SPTAN1 SRC SRD5A3 SRRM1 SRSF10 SSR3 STARD5 STK10 STK24 STOM SUOX SYMPK TAMM41 TAOK3 TAP2 TBCD TBL1XR1 TECPR1 TGFB1I1 TGFBR3 THOP1 TIMP3 TJP1 TMEM11 TMEM120A TMEM160 TMEM176B TMEM87A TMT1A TMTC3 TNC TNPO1 TOR1B TOX4 TP53RK TRABD TRAPPC1 TRIOBP TRMT1 TRMT112 TRMT6 TRPV2 TSLIG3A TUBB2A TUBGCP3 TULP3 TXLNA TXNDC5 U2AF1 UBE2V2 UCHL3 UCK1 UFL1 UNC93B1 USP15 USP19 USP24 VAMP3 VDAC1 VDAC2 VKORC1 VNN1 WAS WASL WBP2 WDFY1 WDFY4 WDR26 WDR45B WDR77 WIPI2 WWC2 XPNPEP3 YIPF5 YPEL5 YTHDF2 ZFR ZNF622
Column: sj-xlsx-8-tej-10.1177_20417314241295332.xlsx-Harmonized_Study_Data-In_vitro_20

Genes (843): ABL2 ACE2 ACP1 ACP5 ACVR1B ACVRL1 ACY1 ADAM9 ADAMTS1 ADGRE2 ADGRG5 ADIPOQ ADM AFM AFP AGER AGR2 AGRP AGT AHSG AIF1 AIMP1 AIP AK1 AKR1A1 AKR7A2 ALB ALCAM ALDOA ALPL ANG ANGPT1 ANGPTL3 ANGPTL4 ANXA1 ANXA2 APOA1 APOB APOD APOE APOL1 APOM AREG ARG1 ARID3A ARPP19 ARSB ARTN ASAH2 ASGR1 ATP5F1B AURKB AZU1 BAD BCAN BCAR3 BCL2 BCL2A1 BCL2L1 BCL2L2 BCL6 BGLAP BGN BID BIRC5 BMP1 BMP6 BMP7 BMPER BMPR1A BOC BPI BRF1 BSG C1QBP C1S C2 C3 C5 C6 C7 C8A C8B C8G CA1 CA13 CA3 CA7 CA9 CADM1 CADM3 CALR CAMK1 CAMK1D CAMK2A CAMK2B CAMK2D CAMKK1 CAPG CAPN1 CAPNS1 CASP10 CASP2 CASP3 CAST CAT CBX5 CCDC80 CCL1 CCL11 CCL13 CCL15 CCL17 CCL19 CCL2 CCL23 CCL25 CCL26 CCL27 CCL28 CCL3 CCL3L3 CCL4L2 CCL5 CCL7 CCL8 CCN2 CCN3 CCN6 CCNB1 CCNC CD109 CD177 CD200 CD200R1 CD209 CD22 CD27 CD300C CD36 CD40LG CD47 CD48 CD55 CD59 CD5L CD63 CD80 CD83 CD84 CD86 CDC37 CDC42BPB CDH12 CDH15 CDH3 CDH5 CDH6 CDK1 CDK8 CDON CEBPB CFC1 CFD CFHR5 CFI CFL1 CGA CHEK2 CHGA CHIT1 CHRDL1 CHST15 CKAP2 CKB CKM CLC CLCF1 CLEC11A CLEC4M CLEC7A CLIC1 CLU CMA1 CMPK1 CNDP1 CNDP2 CNTFR CNTN1 CNTN4 CNTN5 COL18A1 COLEC11 COTL1 CPE CPNE1 CRELD1 CRIPTO CRK CRLF1 CRLF2 CRTAM CSF2 CSF3 CSF3R CSH1 CSH2 CSNK2A1 CSNK2A2 CSNK2B CST3 CST7 CTSC CTSD CTSG CTSH CTSS CXCL1 CXCL10 CXCL11 CXCL12 CXCL13 CXCL16 CXCL2 CXCL3 CXCL5 CYCS CYP3A4 DAPK2 DBNL DCN DCTPP1 DDC DDR2 DHH DKK1 DKK3 DKK4 DKKL1 DLL1 DLL4 DNAJB1 DNAJC19 DPP7 DPT DSCAM DSG1 DSG2 DYNLRB1 DYRK3 ECE1 ECM1 EDA2R EDAR EEF1B2 EFEMP1 EFNA2 EFNA3 EFNA4 EFNA5 EFNB1 EFNB2 EFNB3 EGF EGFR EHMT2 EIF4A3 EIF4EBP2 EIF4G2 EIF5 EIF5A ELANE ENG ENO1 ENO2 ENTPD1 ENTPD3 ENTPD5 EPB41 EPHA1 EPHA5 EPHB2 EPHB6 EPOR EPS15L1 ERBB2 ERBB3 ERBB4 EREG ERP29 ESD ESR1 ETHE1 F10 F11 F2 F3 F5 F9 FABP3 FABP5 FAM107A FAM3B FAM3D FASLG FCAR FCER2 FCGR2A FCGR2B FCN1 FCN2 FCRL3 FGA FGB FGF1 FGF10 FGF12 FGF16 FGF17 FGF18 FGF20 FGF6 FGF7 FGF8 FGF9 FGFR1 FGFR3 FGG FGR FLRT1 FLRT2 FLRT3 FLT3 FLT4 FN1 FSHB FST FSTL1 FSTL3 FTH1 FTL GAPDH GAS1 GCG GDF11 GDF15 GDF9 GDI2 GFAP GFRA1 GFRA2 GFRA3 GHR GHRL GNS GOT1 GP6 GPC3 GPC6 GPNMB GPT GRAP2 GRB2 GRP GSN GZMA H2AC25 H2BC21 HAAO HAMP HAPLN1 HAT1 HAVCR2 HBB HCK HDAC8 HDGFL2 HEMK2 HGFAC HHLA2 HIBADH HINT1 HJV HK1 HK2 HMGB1 HNRNPAB HP HRG HS6ST1 HSD17B1 HSPA8 IBSP ICAM1 ICAM2 ICAM3 ICAM5 ICOS ICOSLG IDE IDS IDUA IFNA10 IFNB1 IFNGR1 IFNL1 IGF1 IGF1R IGF2R IGFBP1 IGFBP2 IGFBP3 IGFBP4 IGFBP5 IGFBP6 IL10RA IL11 IL12B IL12RB1 IL12RB2 IL13RA1 IL15RA IL17F IL17RA IL17RB IL18BP IL18RAP IL19 IL1A IL1B IL1RAP IL1RAPL2 IL1RN IL2 IL20 IL20RA IL22 IL23A IL23R IL25 IL2RA IL2RG IL34 IL36R IL3RA IL4 IL5 IMPDH1 IMPDH2 ING1 INHBA INHBB INS INSR IRF1 ISG15 ISLR2 ITGA1 ITGA2B ITGAV ITGB1 ITGB3 ITGB5 JAG1 JAG2 JAK2 JAM2 JAM3 KAT6A KDR KEAP1 KIF23 KIR2DL4 KIRREL3 KIT KLK11 KLK12 KLK14 KLK3 KLK4 KLK6 KLRK1 KNG1 KPNA2 KPNB1 KREMEN2 KYNU LAMA1 LAMB1 LAMC1 LCMT1 LDHB LDLR LEP LGALS3 LGALS4 LGALS8 LHB LIFR LMAN2 LMNB1 LRIG3 LRP1 LRP1B LRP8 LRPAP1 LRRTM3 LSAMP LTA LTA4H LTB LTBP4 LTBR LTF LY86 LYPD3 LYZ MAP2K2 MAP2K3 MAP2K4 MAP3K7 MAPK12 MAPK14 MAPK9 MAPKAPK3 MAPT MASP1 MATK MATN2 MB MBD4 MBL2 MDH1 MDK MED1 MET METAP1 MFGE8 MFRP MIA MIF MMEL1 MMP1 MMP16 MMP17 MMP2 MMP3 MMP7 MMP8 MMP9 MPL MPO MRC1 MSLN MSR1 MSTN MYBPC1 NACA NAGK NANOG NAPA NBL1 NCAM1 NCK1 NCR2 NEGR1 NID1 NID2 NLGN4X NME1 NOG NOTCH1 NOVA2 NPPA NPPB NR3C1 NRCAM NRXN1 NRXN3 NSFL1C NTF3 NTF4 NTN1 NTN4 NTRK1 NTRK3 NXPH1 OCIAD1 OMD OPCML OSM PA2G4 PAFAH1B2 PAK5 PAK6 PARK7 PCSK7 PDCD1LG2 PDE1A PDE2A PDE3A PDE4D PDE7A PDE9A PDGFA PDGFB PDGFRB PDIA3 PDXP PEBP1 PECAM1 PES1 PEX5 PF4 PFDN5 PGAM1 PGD PIAS4 PIK3CG PKM PLA2G10 PLA2G1B PLA2G2A PLA2G2E PLA2G5 PLA2G7 PLAT PLAU PLAUR PLCG1 PLG PLK1 PLXNB2 POMC POSTN PPA1 PPIA PPIB PPIF PPP3CA PPP3R1 PRDX1 PRDX6 PRKACA PRKCB PRKCI PRKCQ PRL PRLR PROC PROK1 PROS1 PRSS2 PRSS27 PRSS3 PRTN3 PSMA1 PSMA6 PSMD7 PSME1 PTEN PTH PTHLH PTK6 PTN PTPN1 PYY RAC1 RAC3 RAD51 RAN RARRES2 RB1 RBP4 REN RET RGMA RGMB RNASEH1 ROBO2 ROBO3 ROR1 RPS27A RPS3 RPS3A RPS6KA5 RPS7 RSPO3 RTN4R RXFP1 S100A4 S100A6 SBDS SCARB2 SCGB2A1 SECTM1 SELE SELL SEMA3A SEMA3E SEMA5A SEMA6A SEMA6B SERPINA3 SERPINA5 SERPINA6 SERPINA7 SERPINC1 SERPIND1 SERPINE2 SERPINF1 SERPINF2 SET SEZ6L2 SFN SFRP1 SGTA SH2D1A SHC1 SHH SIGLEC7 SIGLEC9 SIRT2 SKP1 SLC25A18 SLITRK1 SLITRK5 SMAD2 SMAD3 SMOC1 SMPDL3A SNCA SNRPF SOD1 SOD2 SOD3 SPARC SPARCL1 SPHK1 SPHK2 SPINT2 SPOCK1 SPOCK2 SPON1 SPTAN1 SSRP1 SST STAB2 STC1 STIP1 STK16 STK17B STX1A SUMO3 SYNCRIP TAB1 TACSTD2 TAGLN2 TBK1 TBP TEK TFF1 TFF2 TFPI TG TGFB2 TGFBI TGFBR3 THBS1 THBS2 THBS4 THPO TIE1 TIMP2 TIMP3 TKT TLR2 TLR4 TMPRSS15 TNFRSF10D TNFRSF11A TNFRSF12A TNFRSF13C TNFRSF14 TNFRSF17 TNFRSF18 TNFRSF1A TNFRSF1B TNFRSF21 TNFRSF25 TNFRSF4 TNFRSF9 TNFSF11 TNFSF12 TNFSF15 TNFSF8 TNFSF9 TNNI2 TOP1 TP53 TPI1 TPM2 TPM4 TPO TPSB2 TSLP TXNDC12 TYMS TYRO3 UBB UBE2G2 UBE2I UBE2L3 UBE2N UCHL1 UFC1 UFM1 ULBP1 ULBP3 UNC5C UNC5D USP25 VAV1 VCAM1 VEGFA VEGFC VEGFD VIP VSIR VTA1 VTN VWF WFIKKN1 WFIKKN2 WIF1 WNK3 WNT7A YES1 YWHAE YWHAQ YWHAZ ZAP70 ZNRF3
Column: sj-xlsx-8-tej-10.1177_20417314241295332.xlsx-Harmonized_Study_Data-In_vivo_5

Genes (151): ABI3BP ACAA2 ACAT1 ACO2 ACTN4 ACTR3 ADIPOQ AFM AHNAK AHSG AKR1B1 ALB ALDH2 ALDOA AMPD1 ANPEP ANXA1 ANXA6 APOA1 APOA4 APOE APOH ARCN1 ARHGDIA ATP5F1A ATP5PO C3 CA1 CA2 CA3 CALR CAP1 CAPZB CAVIN3 CKB COL12A1 COL14A1 COL15A1 COL1A1 COL6A1 COL6A2 COX4I1 CP CSRP1 CTSA CTSB CTSD CTSS DES DPP7 DPT DPYSL2 DPYSL3 EIF4A1 ENO1 ENO3 FABP3 FABP4 FBLN2 FBN1 FETUB FGB FGG FLNC FMOD FN1 GC GDA GLO1 GOT1 GPD1 GPI GRN GSN GSTP1 HADHA HINT1 HSPA2 HSPB6 HSPG2 IDH2 IQGAP1 KLHL41 KNG1 LCP1 LDHA LGALS1 LMNA MARCKS MB MDH1 MDH2 MYH9 MYL12A MYL2 MYL6 NID1 NME2 NUTF2 P4HB PDIA3 PDLIM3 PDLIM5 PFN1 PGAM2 PGK1 PLEC PNP POSTN PPP1CA PRDX1 PRDX2 PRDX5 PRDX6 PVALB RACK1 RPN1 RPN2 RRBP1 S100A11 S100A9 SCPEP1 SDHA SERPINA1 SERPINC1 SERPINH1 SOD1 SOD2 TAF3 TAGLN THBS4 TKT TNN TPM3 TPM4 TTR TUBA1C TUBA3C TUBA4A TUBB TUBB4B TXN UQCRC1 VAT1 VCL VCP WDR1 XDH YBX2 YWHAE YWHAG
Column: sj-xlsx-8-tej-10.1177_20417314241295332.xlsx-Harmonized_Study_Data-In_vivo_6

Genes (94): ACTA2 ACTB ACTC1 ADRM1 AHSG ALDH2 ANXA1 ANXA2 APOA1 APOA2 APOA4 APOC3 APOE ARHGDIA BIN2 C2 C3 C9 CALCA CALD1 CAPG CAST CAT CCNDBP1 CDV3 CHST11 CKB COL1A1 COL1A2 COTL1 DENND2B ENO1 EVI5L F2 FABP5 FFAR4 FGB FGG FN1 GAPDH GC GDA GNG12 GPX1 GSN H2AZ2 HNRNPK HPS5 HRG HSPB1 HSPD1 HSPG2 HTRA1 ITIH1 ITIH3 KNG1 LLGL1 LMLN LMNA LUM MGP MRRF MYL6 NPM1 NRP2 OGN PGK1 PHLDB1 PLPP7 POSTN PRDX1 PRDX2 RBM3 RC3H2 RRP8 S100A4 S100A9 SERPINA3 SERPINC1 SERPINH1 SNTB1 SOD1 SPP1 SPZ1 STAT3 THBS1 TLN1 TMPRSS13 TPM3 TTR TUBA1C USP20 VIM VTN
Column: sj-xlsx-8-tej-10.1177_20417314241295332.xlsx-Harmonized_Study_Data-In_vivo_7

Genes (31): AGRN AGTRAP AKAP12 AKAP14 APOBR CARHSP1 CCNDBP1 CNOT11 DAZAP1 DPYSL4 GPT GYPC HCLS1 HEMGN HMGN5 KHSRP MYH7 NASP NMRAL1 RPS28 SDC4 SNTB2 SPN SSNA1 STMN1 TAF5 TES TNNC1 TTK TUBB U2SURP
Column: sj-xlsx-8-tej-10.1177_20417314241295332.xlsx-Harmonized_Study_Data-In_vivo_8

Paper: PMC11605762 (part 3 of 3)
